Paper: PMC6718269
Source: Rummagene, which extracts columns of genes from supplementary tables. Genes are given as human symbols even where the study used another organism, and not in the table's order.

Column: oncotarget-10-5217.nxml--Gene_Symbol
Caption: 10-fold increase in their amount after L1 expression in these cells are shown in **Table 1**  Proteins secreted at higher level from LS 174T cells expressing L1 compared to control LS 174T cellsCALCAHADHBMUC2BGNSMOC2CTSDVCANSEMA3BADPRHL2
Genes (9): ADPRS BGN CALCA CTSD HADHB MUC2 SEMA3B SMOC2 VCAN
